Source: Rummagene, which extracts columns of genes from supplementary tables. Genes are given as human symbols even where the study used another organism, and not in the table's order.

Genes (786): AAR2, ABCE1, ABT1, ACIN1, ADAT2, ADAT3, AIMP1, AIMP2, AKAP1, AKAP17A, ALKBH1, ALKBH5, ALYREF, API5, APOBEC4, APTX, AQR, ARL6IP4, ASCC1, BARD1, BCDIN3D, BICC1, BMS1, BOP1, BRCA1, BRIX1, BUD13, BYSL, C11orf68, C1D, C1QBP, CACTIN, CASC3, CCDC59, CCDC86, CD2BP2, CDC5L, CEBPZ, CHERP, CHTOP, CLASRP, CLP1, CMSS1, CMTR1, CMTR2, CNOT1, CNOT10, CNOT11, CNOT2, CNOT3, CNOT4, CNOT9, CNP, CPSF1, CPSF2, CRNKL1, CSDE1, CSTF3, CTU1, CTU2, CWC15, CWC22, CWC25, DALRD3, DAP3, DARS1, DARS2, DBR1, DCAF13, DCP2, DCPS, DDX10, DDX18, DDX24, DDX27, DDX31, DDX41, DDX49, DDX51, DDX52, DDX54, DDX55, DDX56, DDX6, DEK, DENR, DGCR8, DHX34, DHX37, DICER1, DKC1, DNAAF2, DNAAF6, DNAJC21, DNMT1, DNTTIP2, DRG1, DRG2, DROSHA, DUS1L, DUS2, DUS3L, DUS4L, DXO, DZIP3, EARS2, EBNA1BP2, EDC3, EDC4, EED, EEF1AKMT2, EEF1E1, EEF1G, EEF2K, EIF1AD, EIF2A, EIF2B1, EIF2B2, EIF2B3, EIF2B4, EIF2B5, EIF2D, EIF2S1, EIF2S2, EIF3A, EIF3B, EIF3D, EIF3E, EIF3G, EIF3H, EIF3J, EIF3K, EIF3L, EIF3M, EIF4ENIF1, EIF5, EIF5B, EIF6, ELAC1, ELAC2, EMG1, ENDOU, ENDOV, EPRS1, ERAL1, ESF1, ESS2, ETF1, EXO1, EXOSC1, EXOSC10, EXOSC2, EXOSC3, EXOSC5, FARSA, FARSB, FASTKD1, FASTKD2, FASTKD5, FAU, FCF1, FIP1L1, FTO, FTSJ1, FTSJ3, FYTTD1, GAR1, GATB, GATC, GEMIN2, GEMIN4, GEMIN5, GEMIN6, GEMIN7, GEMIN8, GFM1, GFM2, GLE1, GNL2, GPATCH1, GPATCH4, GPKOW, GRWD1, GTF2F1, GTF3A, GTPBP3, GTPBP4, GUF1, HDLBP, HEATR1, HELZ, HENMT1, HINT3, HTATSF1, IARS1, IARS2, IGHMBP2, IMP3, IMP4, INTS1, INTS10, INTS12, INTS2, INTS3, INTS4, INTS5, INTS7, INTS8, INTS9, IPO11, IPO4, IPO9, ISY1, KARS1, KGD4, KIN, KPNB1, KRR1, L1TD1, LARP6, LARS1, LARS2, LAS1L, LENG9, LRPPRC, LRRC47, LSM1, LSM10, LSM11, LSM12, LSM2, LSM3, LSM4, LSM5, LSM7, LUZP4, MAEL, MAK16, MARF1, MARS2, MATR3, MCTS1, MECP2, MEPCE, METTL1, METTL14, METTL3, METTL5, MPHOSPH10, MPHOSPH6, MRM1, MRM2, MRM3, MRPL1, MRPL10, MRPL11, MRPL12, MRPL13, MRPL14, MRPL15, MRPL16, MRPL17, MRPL18, MRPL19, MRPL2, MRPL20, MRPL21, MRPL22, MRPL23, MRPL24, MRPL27, MRPL28, MRPL3, MRPL32, MRPL33, MRPL34, MRPL35, MRPL36, MRPL37, MRPL39, MRPL4, MRPL40, MRPL41, MRPL42, MRPL43, MRPL44, MRPL45, MRPL46, MRPL47, MRPL48, MRPL49, MRPL50, MRPL51, MRPL52, MRPL53, MRPL54, MRPL55, MRPL57, MRPL58, MRPL9, MRPS10, MRPS11, MRPS12, MRPS14, MRPS15, MRPS16, MRPS17, MRPS18A, MRPS18B, MRPS18C, MRPS2, MRPS21, MRPS22, MRPS23, MRPS24, MRPS25, MRPS26, MRPS27, MRPS28, MRPS30, MRPS31, MRPS33, MRPS34, MRPS35, MRPS5, MRPS6, MRPS7, MRPS9, MRRF, MRTO4, MSL3, MTERF4, MTFMT, MTG1, MTHFSD, MTIF2, MTIF3, MTO1, MTREX, MTRFR, MVP, NAA38, NAF1, NARS1, NARS2, NAT10, NCBP1, NCBP3, NELFE, NGDN, NHP2, NIFK, NIP7, NKRF, NMD3, NOA1, NOB1, NOC2L, NOC3L, NOC4L, NOL10, NOL11, NOL12, NOL3, NOL6, NOL7, NOL8, NOL9, NOLC1, NOM1, NOP10, NOP14, NOP16, NOP53, NOP56, NOP58, NOP9, NSA2, NSRP1, NSUN2, NUCLEOLIN, NUDT21, NUFIP1, NUFIP2, NUP153, NUP42, NUTF2, PAIP1, PAN2, PAN3, PARK7, PARS2, PCF11, PDCD11, PDCD4, PDCD7, PELO, PES1, PHAX, PHF5A, PHRF1, PIH1D1, PIH1D2, PIN4, PINX1, PLD6, PLRG1, PNN, PNO1, PNPT1, POLDIP3, POLR1E, POLR1G, POLR2D, POLR2E, POLR2F, POLR2G, POLR2H, POLR2I, POLR2K, POLR2L, POLRMT, POP1, POP4, POP5, POP7, PPAN, PPP1R8, PQBP1, PRIM1, PRKDC, PRORP, PRPF18, PRPF3, PRPF31, PRPF38A, PRPF38B, PRPF39, PRPF6, PRPF8, PSMA6, PSTK, PTCD1, PTCD2, PTCD3, PTRH1, PTRH2, PTRHD1, PUF60, PUM3, PUS1, PUS10, PUS3, PUSL1, PWP2, PYM1, QRSL1, RAMAC, RAN, RBBP6, RBM17, RBM18, RBM19, RBM20, RBM22, RBM25, RBM28, RBM33, RBM34, RBM41, RBM42, RBM43, RBM44, RBM45, RBM48, RBM8A, RBMX2, RDM1, REPIN1, REXO1, REXO2, RIDA, RIOK2, RNASE10, RNASE13, RNASE9, RNASEH1, RNASEH2A, RNASEH2B, RNASEH2C, RNASEK, RNASEL, RNASET2, RNH1, RNMT, RNPC3, RNPS1, RO60, RP9, RPF1, RPF2, RPL10A, RPL11, RPL12, RPL13, RPL13A, RPL14, RPL15, RPL17, RPL18, RPL18A, RPL19, RPL21, RPL23, RPL23A, RPL24, RPL27, RPL27A, RPL28, RPL29, RPL30, RPL31, RPL32, RPL34, RPL35, RPL35A, RPL36, RPL37, RPL37A, RPL38, RPL4, RPL41, RPL5, RPL6, RPL7A, RPL8, RPL9, RPLP0, RPLP1, RPLP2, RPP14, RPP21, RPP30, RPP38, RPP40, RPS10, RPS11, RPS12, RPS13, RPS14, RPS15, RPS15A, RPS16, RPS18, RPS19, RPS19BP1, RPS2, RPS20, RPS21, RPS23, RPS24, RPS25, RPS26, RPS27A, RPS28, RPS29, RPS3, RPS3A, RPS5, RPS6, RPS7, RPS8, RPS9, RPUSD1, RPUSD2, RRP12, RRP15, RRP36, RRP7A, RRP8, RRP9, RRS1, RSL1D1, RSL24D1, RSRC1, RTCB, RTF1, RUVBL1, RUVBL2, SAMHD1, SAP18, SARNP, SART1, SART3, SBDS, SCAF1, SCAF11, SEPSECS, SETD7, SETX, SF3A1, SF3A2, SF3A3, SF3B1, SF3B2, SF3B4, SF3B5, SF3B6, SFSWAP, SHQ1, SKIC2, SLBP, SLC4A1AP, SLIRP, SLU7, SMG1, SMG5, SMG6, SMG7, SMG8, SMG9, SMNDC1, SND1, SNIP1, SNRNP25, SNRNP27, SNRNP48, SNRPA1, SNRPC, SNRPD1, SNRPD2, SNRPD3, SNRPE, SNRPG, SNU13, SNUPN, SNW1, SON, SPOUT1, SRA1, SRBD1, SRFBP1, SRP14, SRP19, SRP54, SRP68, SRP72, SRP9, SRPRA, SRRM1, SRRM4, SRRT, SSU72, STN1, SUB1, SUPT4H1, SUPT5H, SUPT6H, SUPV3L1, SURF6, SUZ12, SWT1, SYF2, SYMPK, TARBP1, TBL3, TCOF1, TDRD10, TDRD12, TDRD3, TDRD5, TDRD7, TDRKH, TEFM, TEP1, TERT, TFAM, TFB2M, TFIP11, TGS1, THG1L, THOC1, THOC2, THOC3, THOC5, THOC6, THOC7, THUMPD1, TOE1, TPR, TRDMT1, TRIT1, TRMT1, TRMT11, TRMT112, TRMT13, TRMT1L, TRMT44, TRMT5, TRMT6, TRMT61A, TRMT61B, TRMU, TRNT1, TRPT1, TSEN15, TSEN2, TSEN34, TSEN54, TSFM, TSN, TSNAX, TSR1, TSR2, TSR3, TTF2, TYW2, TYW3, U2SURP, UBTF, UPF2, URB1, URB2, URM1, USB1, USP10, USP39, UTP11, UTP15, UTP18, UTP20, UTP23, UTP3, UTP6, VARS2, WARS1, WARS2, WBP4, WDR3, WDR36, WDR4, WDR43, WDR46, WRAP53, XAB2, XPO1, XPO4, XPO5, XPO6, XPOT, XRCC6, XRN1, XRN2, YARS1, YARS2, YRDC, YTHDC1, ZC3H10, ZC3H11A, ZC3H13, ZC3H14, ZC3H15, ZC3H18, ZC3H3, ZC3HAV1L, ZC3HC1, ZCCHC17, ZCCHC24, ZCCHC3, ZCCHC7, ZCCHC8, ZCCHC9, ZCRB1, ZFC3H1, ZGPAT, ZMAT2, ZMAT3, ZMAT5, ZNF579, ZNF598, ZNF622, ZNF638, ZNF768, ZNFX1, ZNHIT6, ZRANB2
Column: Table_1.xls-RBP_table-members_of_paralogous_family; Table_1.xls-RBP_families-paralogous_family
Caption: by Merkley et al. (16) and a total of 1542 RBPs genes were obtained (**Supplementary Table 1**)  Information list of 1,542 RBPs genes  Click here for additional data file

Genes (316): A1CF, AAMP, AARS1, AARSD1, ABCF1, ACO1, ADAD1, AEN, AFF1, AGFG1, AGO1, AICDA, AKAP13, AKAP8, ALKBH8, ANG, ANGEL1, ANKHD1, APEX1, ARPP21, ASCC3, ASH1L, ATG16L1, ATXN1, ATXN2, AUH, AZGP1, BAZ2A, BCLAF1, BTRC, BUB3, BZW1, C2orf15, C6orf52, CALR, CAPRIN1, CARHSP1, CARS1, CAVIN4, CCAR1, CCNC, CDC40, CDK10, CDK5RAP1, CELF1, CIRBP, CLK1, CNBP, CNOT7, CPEB1, CPSF3, CPSF4, CPSF6, CRYZ, CSTF1, CSTF2, CTIF, CWF19L1, DAZ1, DAZAP1, DCP1A, DDB1, DDX17, DDX19A, DDX20, DDX21, DDX23, DDX28, DDX3X, DDX60, DHX15, DHX36, DHX38, DIMT1, DIS3, DNAH1, DNAJC12, DNAL4, DNMT3A, DUSP11, DZIP1, EEF1A1, EEF1B2, EEF2, EEFSEC, EIF1, EIF1AX, EIF2AK1, EIF2S3, EIF3C, EIF3I, EIF4A1, EIF4B, EIF4E, EIF4G1, EIF5A, ELAVL1, ENDOG, ENOX1, ERI1, ERN1, EWSR1, EXOSC4, EXOSC7, EZH1, FAM120A, FARS2, FASTK, FBL, FBXO17, FMR1, FRG1, FUBP1, G3BP1, GAPDH, GCFC2, GNL1, GNL3, GPATCH8, GSPT1, GTPBP1, GTPBP10, HABP4, HARS1, HDGF, HELZ2, HEXIM1, HNRNPA0, HNRNPC, HNRNPF, HNRNPK, HNRNPL, HNRNPM, HNRNPU, HSPBAP1, IFIT1, IGF2BP1, ILF2, INTS6L, IPO13, IPO5, IPO7, JAKMIP1, KAT5, KHDC1, KHDRBS1, KTN1, LARP1, LARP4, LARP7, LCMT1, LIN28A, LONP1, LRRFIP1, LSM14A, LSM6, LUC7L, MAGOH, MAZ, MBNL1, METAP2, METTL25, METTL2A, MEX3A, MKRN1, MOV10, MPST, MTPAP, MTRF1, NANOS1, NCBP2, NFX1, NONO, NOP2, NOVA1, NPM1, NR0B1, NSUN5, NUDT16, NXF1, NXT1, NYNRIN, OAS1, PABPC1, PABPN1, PAIP2, PAPOLA, PARN, PARP1, PARP11, PARP4, PATL1, PEBP1, PEG10, PIWIL1, PNRC1, POLR1B, POLR2A, POLR2J, PPARGC1A, PPIA, PPIB, PPP1R10, PRDX1, PRKRA, PRPF19, PRPF40A, PSMA1, PTGES3, PUM1, PURA, PUS7, QTRT1, R3HCC1, RANBP17, RANBP2, RARS1, RAVER1, RBFOX1, RBM10, RBM11, RBM14, RBM15, RBM23, RBM24, RBM26, RBMS1, RBMX, RBPMS, RC3H1, RCL1, RIGI, RIOK1, RNASE11, RNF113A, RNF17, RPL10, RPL22, RPL26, RPL3, RPL36A, RPL39, RPL7, RPP25, RPS17, RPS27, RPS4X, RPSA, RPUSD3, RRP1, SAFB, SAMD4A, SCAF4, SECISBP2, SETD1A, SIDT1, SMAD1, SMN1, SNRNP35, SNRPA, SNRPB, SPATS2, SREK1, SRPK1, SRRM2, SRSF1, SRSF10, STAU1, SUGP1, TAF9, TARS1, TCERG1, TDRD15, TENT2, TENT4B, TENT5A, TEX13A, THUMPD2, TIA1, TLR3, TNPO1, TNRC6A, TOP1, TOP3A, TRA2A, TRIM21, TRIM25, TRIM45, TRMT10B, TRMT2A, TRUB1, TSLIG3A, TXNL4A, TYW1, U2AF1, U2AF2, UBA1, UBA52, UBAP2, UNK, UPF3A, UTP14A, VARS1, WDR12, YBX1, YTHDF1, ZC3H12A, ZC3H4, ZC3H7A, ZCCHC14, ZFP36, ZFP62, ZFR, ZMAT1, ZNF239, ZNF385A
Column: Table_1.xls-RBP_table-representative_family_member
Caption: by Merkley et al. (16) and a total of 1542 RBPs genes were obtained (**Supplementary Table 1**)  Information list of 1,542 RBPs genes  Click here for additional data file

Paper: PMC9018109 (part 2 of 2)
